Paper: PMC12110815
Gene lists read by software from the paper's tables and supplementary files (Rummagene). Names were converted to human gene symbols, whatever the organism studied; row order is not kept.

Column: ijms-26-04493.nxml-Table_3-Gene
Genes (21): ACTA2, FOXJ1, CD44, MYC, PPARGC1B, BMP4, CD40LG, CCND1, ATF4, VCAM1, SREBF1, CEBPA, VEGFA, CEBPD, PDGFRB, CEBPB, TSC1, CTNNB1, PPARG, ICAM1, FLOT2
